Gene lists read by software from the paper's tables and supplementary files (Rummagene). Names were converted to human gene symbols, whatever the organism studied; row order is not kept.

Genes (773): A2M, AAGAB, ABCG2, ABHD17A, ABTB2, ACAD8, ACBD7, ACOT8, ACOXL, ACTG2, ACVR1, ADAMTS1, ADCY2, ADM, AGPAT2, AGTRAP, AHR, AIFM2, AIG1, ALCAM, ALDH16A1, ALDH4A1, ALKBH7, AMMECR1L, AMOTL1, AMT, ANAPC15, ANTXR2, ANXA1, ANXA3, AP2M1, APBB3, APOE, ARHGAP18, ARHGDIA, ARHGDIB, ARHGEF12, ARHGEF2, ARHGEF5, ARHGEF9, ARL8A, ARMC6, ASB1, ASL, ATAD3B, ATF5, ATG101, ATG12, ATN1, ATP13A2, ATP5F1D, ATP5MC1, ATP5MF, ATP5PF, ATP5PO, ATP6V1G2, B2M, B3GALT5, B3GNT7, BAG2, BAG6, BAHD1, BAMBI, BARD1, BBLN, BBS4, BCL11A, BCL11B, BCL2L1, BCS1L, BEND4, BET1L, BID, BMPR2, BNC2, BOK, BTG2, C12orf57, C1S, C2orf15, C9orf43, CA8, CABLES1, CADM1, CAMK2D, CAP2, CAPZB, CARD6, CARMIL1, CASP8, CBL, CCDC124, CCL28, CCN1, CCN2, CCNA1, CD1D, CD320, CD4, CD53, CDCA7, CDCP1, CDH6, CDK2AP2, CDKN1B, CDT1, CDX4, CDYL, CEBPB, CENPVL1, CERS6, CFAP68, CFAP95, CHAC1, CHCHD10, CHMP4C, CHN1, CHST8, CHSY1, CIAO2B, CIB2, CIMAP3, CIRSR, CKAP2L, CKMT1A, CLCN7, CLDN7, CLEC4D, CLEC6A, CLK1, CLMP, CLPB, CLU, CMKLR2, CNKSR1, CNN2, CNPPD1, COBLL1, COPS4, COQ9, COX5A, COX5B, COX6B1, CPSF7, CPXM1, CPXM2, CRABP1, CRCP, CRIM1, CRIPTO, CRISPLD1, CRTC3, CRYBB1, CSNK1G1, CTAGE4, CTH, CTSV, CXCL11, CXXC5, CYB5A, CYBRD1, DAB2, DCLK1, DDAH1, DDIT3, DDT, DDX25, DEDD2, DHRS11, DHRS2, DHRS7, DLX5, DMKN, DNAJC12, DNM3, DNPEP, DPAGT1, DPF1, DPP4, DRAP1, DSCAM, DSG2, DSP, DTNA, DTX3L, DUSP6, DUSP7, DUT, DYNLT1, EDF1, EDIL3, EDNRB, EEF1B2, EFNB2, EGR1, EHHADH, EIF4EBP1, ELK1, ELOB, EMC9, EMILIN2, ENOX1, ENTREP1, EPCAM, EPHA1, EPHA3, EPHA7, EPN1, ERRFI1, ESRP1, ETS1, ETS2, ETV4, ETV5, ETV6, EXPH5, FABP3, FADS3, FAH, FAM124A, FAM50B, FASTKD1, FASTKD2, FAXDC2, FGF12, FGF2, FHL3, FIGN, FKBP7, FKBP8, FLI1, FLRT2, FLT1, FN1, FOS, FOXB2, FOXM1, FRAS1, FXYD5, FZD2, FZD5, FZD8, GABARAPL1, GABBR1, GADD45GIP1, GAP43, GARRE1, GATA3, GDF11, GFUS, GGH, GLB1L2, GLRA2, GLRX, GLT8D2, GNG11, GNPTG, GOT1, GPM6A, GPM6B, GPRC5B, GRB14, GREM1, GRHL3, GRHPR, GRIA1, GRPR, GSE1, GSTT1, GUCY2C, GULP1, GUSB, GYPC, GZF1, H1-6, H2AC12, H2AC13, H2AC15, H2BC18, H3C10, H4C15, H4C16, H4C4, H4C8, HAND1, HAPLN1, HEY2, HIGD2A, HINFP, HIVEP1, HIVEP2, HJURP, HLA-DPB1, HLA-DQB1, HLA-DRA, HLA-DRB3, HLA-DRB4, HPGD, HSPB8, HSPBP1, HTR7, HYLS1, ID3, IDH3A, IDH3B, IER3, IFITM3, IFNGR2, IFRD1, IGFBP7, IL13RA2, INO80D, IQGAP1, IQSEC2, ISYNA1, ITGA9, ITM2A, ITM2C, ITPKB, ITPRID2, JADE2, JMJD8, KAT2B, KCNA6, KCND2, KCNMB4, KCNRG, KCTD7, KDM4D, KDR, KIAA0040, KIAA2013, KIF1A, KLF7, KLHL4, KLRB1, KMT5A, KRT18, KRT8, KRTCAP2, KSR1, LACTB, LAMA2, LAMP5, LANCL1, LBH, LCMT2, LDLRAP1, LHFPL6, LHX2, LIMK1, LIN7A, LMNA, LMO3, LPCAT4, LPXN, LRRC17, LRRTM3, LRRTM4, LSM3, LXN, LY6E, LYVE1, MAD2L2, MAFB, MAGI2, MAL2, MAML2, MAN1A1, MANEAL, MANSC1, MAP1A, MAP1S, MAP2K5, MAP3K8, MAPDA, MATK, MCOLN3, MCTP2, MEF2C, MEF2D, MEGF10, MGST3, MICA, MID1IP1, MIIP, MITD1, MLF2, MME, MOV10, MPPED2, MRPL1, MRPL2, MRPL39, MRPL46, MRPS11, MRS2, MSX2, MT1E, MT1F, MT1G, MT1M, MT2A, MTHFR, MUS81, MYB, MYC, NAA38, NAB2, NABP1, NCDN, NCK2, NDC80, NDUFA2, NDUFB3, NECAB1, NECAP1, NEDD4, NELFB, NFIA, NFIB, NGRN, NIBAN1, NIFK, NIPA1, NIPAL1, NKAPD1, NLGN1, NLGN4X, NLRP11, NLRP4, NMI, NMNAT2, NMRK2, NMU, NNAT, NOC2L, NOP10, NOSIP, NPM3, NQO1, NR1D1, NR3C1, NR4A2, NRG4, NRIP1, NRK, NRSN2, NRXN3, NTNG1, NTS, OIP5, OLFML3, OLIG3, OR2B6, OR52A1, OSBPL10, OSBPL6, PABPC1L, PAGR1, PAPSS2, PARM1, PARP14, PARP8, PARP9, PARVA, PBX2, PC, PCDH7, PCDHB3, PCDHB8, PCDHGB4, PCSK5, PDE3A, PDE4B, PDE4D, PDE5A, PDE8A, PDZD2, PDZD4, PEAK1, PEG10, PER2, PGAP6, PGPEP1, PHACTR1, PHB1, PIM1, PIP5K1B, PKP4, PLBD2, PLCD1, PLCL2, PLEKHA3, PLOD1, PLXDC2, PNMA2, PNPLA2, PODXL, POLE3, POLR2L, POSTN, PPIL3, PPIP5K1, PPM1H, PPM1J, PPME1, PPP4C, PPT2, PRMT2IP, PRNP, PROM1, PRR16, PTH1R, PTPRM, PTPRU, PTS, PUS10, PXDC1, PYCARD, RAB25, RAB34, RAB35, RAB3A, RAB4B, RABGEF1, RADX, RASL11B, RBM11, RBM47, RBMS3, RBPMS2, REXO2, RHOXF2, RIC3, RIMS2, RIPK1, RIPOR2, RMDN3, RNASEH2B, RND2, RND3, RNF111, RNF25, RNF5, RNLS, ROMO1, RPL39L, RPP21, RPP40, RPRM, RPS5, RPUSD2, RTP1, RUNX1T1, RUVBL2, RWDD2B, RXRG, RYR2, RYR3, S100A11, SACK1B, SARS2, SAT1, SATB2, SBDS, SCG3, SCG5, SCLY, SDHD, SEL1L3, SELENOP, SEMA3A, SEMA4B, SEMG1, SEPHS1, SERPINB6, SERTAD4, SETD7, SF3A2, SFXN4, SGMS2, SH3GL1, SH3GLB2, SHARPIN, SHB, SHC3, SHISA3, SHROOM3, SHTN1, SLC16A10, SLC16A2, SLC22A15, SLC22A23, SLC25A19, SLC25A38, SLC35A1, SLC37A1, SLC38A5, SLC43A1, SLC44A3, SLC4A11, SLC6A9, SLC8A1, SLC9A7, SLCO3A1, SMAD3, SMDT1, SMYD2, SNAPC2, SNTG2, SNUPN, SNX1, SORL1, SOSTDC1, SOX4, SPARC, SPATA20, SPATS2L, SPC25, SPIN4, SPINDOC, SPINT1, SPNS1, SPOCK1, SPP1, SPRY4, SRF, SRM, SRSF8, STAMBPL1, STAT6, STC2, STRA6, SULT1C2, SULT1C4, SVIP, SYDE1, SYDE2, SYNPO2, TACC3, TAGLN2, TANC1, TARS3, TBC1D8, TBX5, TDRD5, TDRP, TEAD4, TECR, TES, TEX36, TFCP2L1, TFE3, TFPI2, TFPT, TGFB1, TGFBR2, TGFBRAP1, THBS1, THY1, THYN1, TICRR, TIMM10, TIMM8B, TIMP1, TIMP4, TLCD3A, TLCD5, TLN1, TM4SF18, TMA7, TMEM138, TMEM160, TMEM171, TMEM201, TMEM216, TMEM248, TMEM43, TMEM87B, TMT1B, TNFAIP6, TNFRSF11A, TNFRSF11B, TNFRSF12A, TNIK, TNMD, TNS1, TP53BP1, TPD52L1, TPM2, TPRG1L, TPST1, TRAF3IP2, TRIB3, TRIM13, TRIM21, TRIM22, TRIM26, TRIP6, TSLIG2, TSLIG3B, TSLIG3C, TSPAN12, TSPYL5, TTL, TUBB2A, TUT1, TVP23A, TWF2, TXNL4A, TYRO3, TYW1, U2AF1L4, UBALD1, UBE2S, UBL7, UBQLN4, UCHL1, UGT8, UNC5B, UNC5D, USP18, USP25, USP28, VAMP2, VAMP8, VGLL3, VMA22, VPS11, VPS18, VPS25, VRTN, VSNL1, WDFY1, WDR74, WWTR1, YIPF2, ZC3H12C, ZDHHC23, ZDHHC5, ZFAND2B, ZFAND6, ZNF121, ZNF138, ZNF142, ZNF257, ZNF273, ZNF281, ZNF311, ZNF385D, ZNF442, ZNF486, ZNF492, ZNF506, ZNF528, ZNF578, ZNF680, ZNF682, ZNF69, ZNF699, ZNF737, ZNF738, ZNF786, ZNF799, ZNF808, ZNF823, ZNF827, ZNF90, ZNF93, ZNHIT3, ZSCAN10, ZYX
Column: oncotarget-05-6338-s004.xlsx-siCBX4_decreased_expression-Gene_ID
Caption: microarray analysis was performed as described in [45]. Differentially expressed genes are listed in **Supplementary Table 3**

Genes (488): ABCA1, ABCC4, ACADSB, ACSL1, ADA, ADAM15, ADAMTS20, ADAMTS9, ADCYAP1R1, AGBL4, AGMO, AGO4, AIMP2, ALYREF, AMBN, AMN1, AMPH, ANK2, ANKAR, ANKRD26, ANKRD36, ANKRD36B, ANKS6, APLF, APOBEC3B, ARAP3, ARHGEF6, ARL4C, ARL4D, ARMCX4, AS3MT, ASB13, ATP7A, ATP8B1, ATRX, AVL9, B3GALNT1, BACE1, BBS9, BFSP1, BICD1, BMAL1, BTBD8, C1GALT1C1, C1QTNF9B, C3, C7orf25, CACNA1E, CADM2, CAMKK2, CAPN6, CCDC126, CCDC146, CCDC169, CCDC33, CCDC40, CCKBR, CCM2, CCS, CD99L2, CDH10, CDH23, CDK18, CENPV, CEP112, CEP162, CEP290, CEP57L1, CFAP263, CFAP44, CHN2, CLDN16, CLGN, CLHC1, CLIC2, CLMN, CLYBL, CMTM4, CNR1, CNTNAP3, COA1, COA7, COP1, CORO1A, COX6C, CR1L, CRABP2, CSTF2, CYP26A1, CYP2U1, CYRIA, CYTH1, DAGLB, DBNL, DCAF10, DCHS1, DCPH1, DCUN1D2, DDIT4, DEFB124, DENND5B, DEPTOR, DGAT2, DLK1, DNAH14, DNALI1, DNM1, DNMT3L, DPPA3, DPYSL5, DSEL, DST, DZIP1, E2F5, EFR3B, EFS, EIF3F, ELAPOR1, ELOVL4, ENO2, EPHB2, EPHB3, EPM2A, F2R, F8, FAM120C, FAM171A2, FAM20A, FBXL4, FEZ1, FGFBP3, FGGY, FHOD3, FIGNL1, FIGNL2, FJX1, FLRT3, FOXR2, FRMD4B, FRMPD2, FUT8, FYN, FZD3, G2E3, GABRE, GADD45G, GAGE1, GAGE12B, GALNT10, GALNT12, GARNL3, GAS6, GEM, GET4, GJB7, GLI3, GLIPR2, GLUL, GNAO1, GNAZ, GNG4, GNPNAT1, GOLT1B, GPR137C, GPR50, GRAMD1C, GREB1L, GRK5, GSDME, GSTM3, H2AC4, HEBP1, HECW1, HES3, HFM1, HHIP, HIBADH, HILPDA, HMBS, HNRNPA2B1, HPS3, HTR2C, IBTK, IDH2, IFIT5, IFITM1, IFT81, IGF2BP3, IGFBP5, IL13RA1, IMPA2, IMPDH1, INPP5F, INVS, IRAG1, ITGA5, ITGB4, ITGB8, IVNS1ABP, KBTBD2, KBTBD7, KCNK12, KIF3A, KLF11, KLHDC10, KLHL22, KLHL24, KLHL27, KLHL8, KRABD2, KRCC1, LAMA1, LEFTY2, LEMD2, LFNG, LIPA, LMLN, LPAR4, LPGAT1, LPIN1, LRP4, LRRC15, LRRC39, LRRC4C, LSAMP, LUZP2, LYST, MACC1, MAPK10, MAPRE3, MATCAP2, MBD3L2, MBD3L3, MBD3L5, MBNL2, MED12, MEGF9, MEIOB, METTL6, METTL9, MIB1, MIGA1, MINAR1, MINDY4, MIPOL1, MMP16, MPHOSPH8, MPP1, MSH5, MTCL2, MUC20, MYCL, NAIP, NAV3, NCBP2, NDRG4, NELL2, NFE2L3, NGDN, NIPAL2, NKAIN1, NKAIN2, NKAIN4, NOL4L, NRIP3, NRP2, NSMCE1, NUBPL, NUCB2, NUDCD3, OC90, OLFM2, OPN3, OR2L8, OR4F16, OR4F21, OR5P2, OR5P3, OSCP1, OTUD7B, OTX2, OVCH2, OVGP1, P3H2, PAK3, PAPOLB, PARP16, PCDHB14, PI15, PIGX, PIGZ, PIWIL1, PKDCC, PKIA, PLAAT4, PLEKHB1, PLEKHO1, PLP1, PLXNB2, PM20D2, PMFBP1, PNPLA3, POLG2, PRKN, PROCR, PRPSAP1, PRTG, PSME2, PTCH2, PTGIS, PTPRJ, PURB, PURG, PYROXD1, RAB29, RAB3C, RAB3D, RAB4A, RAB9B, RABL2A, RABL2B, RARRES2, RASD1, RBAK, RECK, REEP1, REEP6, RET, RFESD, RHOF, RIN2, RLF, RNASET2, RNF122, RNF130, RNF144A, RNF152, RNF157, RNF213, RNFT2, RPS13, RPS25, RSPH10B, SAR1B, SCMH1, SCP2, SCUBE2, SDK2, SELENOM, SEMA4A, SEMA5A, SEPSECS, SERPINB1, SESN3, SFRP1, SGCB, SGK2, SGK3, SH3BP4, SH3PXD2B, SHPK, SIGMAR1, SLC13A4, SLC16A13, SLC1A3, SLC22A5, SLC25A16, SLC25A43, SLC2A10, SLC35D4, SLC35F1, SLC35G1, SLC37A3, SLC39A11, SLC47A1, SLC4A8, SLC5A9, SLC60A2, SLC61A1, SLC66A3, SLC6A6, SLC6A8, SLC9A6, SLC9B2, SLIT1, SMG1, SMIM14, SMIM8, SMOC1, SNX10, SNX32, SOAT1, SORCS1, SPINK1, SPMIP5, SRR, SSTR1, ST3GAL3, ST6GALNAC2, ST6GALNAC6, ST8SIA4, STAC3, STAT5B, STMN2, STOX1, STX16, STX17, SULF2, SUN1, SYNGR3, SYNM, SYT11, SYT14, TAF7L, TARBP1, TAS2R20, TAS2R31, TAS2R43, TAS2R45, TBC1D3, TBC1D3B, TBC1D3C, TBC1D3F, TBC1D3H, TBC1D5, TBX15, TCAF1, TCTN1, TDRKH, TEX15, TIAM2, TIMM8A, TIMP3, TMC7, TMED8, TMEM106C, TMEM120B, TMEM126A, TMEM141, TMEM17, TMEM192, TMEM255A, TMPRSS11E, TMSB15A, TMSB15B, TMSB4X, TNS3, TOR1B, TP53INP1, TRA2A, TRIM60, TRPV1, TSPAN11, TSPAN18, TSPAN7, TTPAL, TUBA1A, TXNIP, UEVLD, UGGT2, VAT1L, VIPR2, VPS41, VPS54, VPS8, WASF1, WASF3, WDR4, WIPF1, WWC3, XRCC2, XRN1, XYLT1, YPEL1, YPEL2, ZC3H6, ZDHHC11, ZMAT3, ZMYND8, ZNF117, ZNF292, ZNF33A, ZNF487, ZNF521, ZNF695, ZNF726, ZP3, ZYG11A
Column: oncotarget-05-6338-s004.xlsx-siCBX4_increased_expression-Gene_ID
Caption: microarray analysis was performed as described in [45]. Differentially expressed genes are listed in **Supplementary Table 3**

Genes (687): ABAT, ABCA4, ACACB, ACCSL, ACSM5, ACTL7A, ACTR5, ADAMTS13, ADAMTSL5, ADAR, ADGRB2, ADGRD1, ADORA3, AGK, AKAP1, ALG13, AMPD3, ANKRD40CL, ANKRD6, AP3D1, AP5Z1, APOA1, ARF1, ARHGAP33, ARK2C, ARL9, ARMCX5, ARMCX5-GPRASP2, ARPC4, ASB2, ASRGL1, ATF5, ATP10A, ATP6V0D2, ATXN2, ATXN3, B3GALT4, B3GALT5, BANF2, BCAT1, BDKRB2, BDP1, BLCAP, BMP7, BORCS6, BORCS8, BORCS8-MEF2B, BRCA2, BRD4, BRF1, BSND, BST2, C10orf105, C10orf95, C16orf89, C17orf78, C19orf53, C8B, C8orf33, CACNA1G, CACNA2D4, CACNB2, CALML4, CAMP, CAPN9, CAPNS1, CAPZA2, CARD8, CASP2, CASP8, CATIP, CATSPER1, CBX7, CCDC110, CCDC12, CCDC120, CCDC62, CCDC90B, CCL24, CCN6, CCR6, CD14, CD207, CD33, CD34, CD81, CDCA5, CDCP2, CDH1, CDH3, CDK16, CDKN2A, CELSR2, CENPH, CES2, CES4A, CETP, CFAP141, CFB, CGB8, CGNL1, CHMP1A, CHRAC1, CHRNB2, CHUK, CIMAP1C, CIMIP2B, CLCNKB, CLDN10, CLDN14, CLDN18, CLDN5, CLIC6, CLIP4, CNDP1, CNPY3, CNR2, CNST, CNTNAP5, COG7, COL6A2, COLQ, COMMD2, CORO1B, CORO6, COX7B, CPLX3, CPXM2, CRIP2, CROCC, CRYBB1, CRYGN, CSF3R, CSNK1D, CST9, CSTPP1, CT45A6, CTAG2, CTRB1, CTRC, CTSE, CYTH4, D2HGDH, DBN1, DCAKD, DCUN1D1, DDI2, DDX49, DDX55, DEAF1, DEDD2, DEF8, DEGS1, DENND1C, DENND2D, DEPDC7, DGCR8, DGKD, DMPK, DNAH17, DNAL1, DNASE1, DNASE2, DNHD1, DPF2, DQX1, DSP, DUSP21, DVL2, E2F1, ECE1, EIF1AX, EIF2AK2, EIF3L, EIF4G1, ELAC1, ELMO1, EML3, ENDOV, ENGASE, ENTHD1, EPHA2, EPHA8, EPHX1, EPHX4, ESYT3, ETFA, ETNPPL, EXO5, EXOSC10, FAHD2B, FAM124B, FAM151A, FAM171A2, FAM180A, FAM209A, FAM32A, FAM47C, FARSA, FAXDC2, FBXL22, FBXL4, FBXO24, FBXO44, FCN2, FGD2, FGFR2, FHL1, FITM2, FLOT2, FNBP4, FOLH1, FRAT1, FTO, FTSJ1, FXYD3, FXYD5, FYN, GAS7, GDI1, GDNF, GGT1, GHRL, GLOD4, GLT1D1, GMFG, GNB2, GNS, GP5, GP9, GPN2, GPR101, GPR119, GPR32, GPR83, GPX2, GRB10, GREB1, GRSF1, GTSF1L, GUCA1B, GUCA2B, GZMK, H1-6, HACD4, HAMP, HAUS7, HBA2, HCAR2, HCAR3, HDGF, HDX, HECA, HILPDA, HMHB1, HMX3, HOXA10, HOXA11, HRH1, HRH2, HSPA6, HTR2A, HTRA2, ICAM5, IFNL3, IFT27, IFT52, IGFLR1, IGSF22, IGSF23, IGSF5, IL1B, IL1RAPL2, IL21R, IL22, IL2RA, IL34, INTS15, IPO8, IPO9, ITGAL, ITIH1, ITIH3, ITIH4, ITIH5, ITPRIP, ITSN2, JPH2, KAT6A, KCNA4, KCNH5, KCNIP1, KCNJ4, KCNMA1, KICS2, KIF15, KIR2DL1, KISS1, KLF1, KLHDC2, KLHL38, KLHL6, KLK14, KNCN, KNSTRN, KRT6B, KRT71, KRT8, KRTAP5-9, LAMA3, LBP, LCN9, LCP2, LCTL, LGALS9C, LHFPL5, LIMD1, LIN7B, LRP1, LRP1B, LRRC30, LRRC4C, LRRC75A, LRRC75B, LUZP4, LY86, LYPD3, MADD, MAGEA11, MAGEC2, MAGEE2, MAP1LC3B2, MAP2K7, MAP6D1, MAPK8IP1, MATCAP2, MED1, MEIOB, MFAP2, MGAM, MGST2, MIF4GD, MLH3, MLXIP, MMD2, MMP17, MRM2, MRPL42, MRPL43, MRPS14, MRPS25, MSANTD3-TMEFF1, MSN, MTPAP, MUSTN1, MX2, MYG1, MYH3, MYH6, MYO15A, MYOF, MYOM2, MYRF, NAA16, NAT9, NAXD, NCF4, NCR3, NCS1, NDST1, NDUFB2, NDUFB7, NDUFS2, NEK8, NFKB2, NFRKB, NGFR, NINJ2, NIPSNAP3B, NLRP12, NLRP3, NOC3L, NOL3, NOP58, NOS3, NOTCH3, NPEPL1, NR5A2, NUDT17, NUPR1, NXPH4, OLFM1, OR10H2, OR2A1, OR2A42, OR51I2, OR5A1, ORM1, ORM2, OS9, OSBPL9, OSMR, OTUD4, P2RX3, PADI4, PADI6, PAFAH2, PAGE2, PAK2, PARL, PARP12, PAXX, PC, PCBP3, PCDHGA1, PCGF6, PCLAF, PDE1B, PDE4D, PDIA6, PDPK1, PDXP, PDZK1IP1, PEX39, PFDN5, PGA3, PGCKA1, PGD, PGF, PHYKPL, PI16, PIF1, PIK3R5, PILRA, PIRT, PKNOX1, PLA2G4A, PLA2G5, PLD5, PLEKHA6, PLEKHB1, PLEKHB2, PLXNC1, PNLIPRP2, POGLUT3, POLA2, POU3F1, PPP1R14B, PPP1R18, PPP2R2D, PRAC1, PRAC2, PREB, PRELID3B, PRKACA, PRM1, PRPF6, PRPH2, PRPS1L1, PRR14L, PRR15L, PRRC1, PRSS53, PSMA4, PTGES, PTGES2, PTP4A2, PTPMT1, PTPN23, PTPRR, PTRH1, PUF60, PXDNL, PXN, PYROXD2, RAB20, RAB4A, RAD23A, RAP1A, RAP1GAP, RAPGEF1, RASL11B, RASSF2, RBFOX3, RCN1, RET, RFC5, RHBDF2, RHNO1, RHOG, RHPN1, RIF1, RIN2, RIOK3, RIPK1, RIPOR3, RNF123, RNF40, RPL10L, RPL38, RPP14, RPS16, RRN3, RRP12, RTP1, S100B, S100Z, SAC3D1, SAGE1, SAMD10, SBF1, SBSN, SCAMP3, SCAMP4, SCN1B, SCN8A, SDHA, SDHAF4, SEC14L1, SELPLG, SEMA4B, SEPTIN4, SERPINA1, SERPINA3, SERPINA6, SERTAD1, SERTAD3, SF3A1, SGCA, SH2D4B, SH3BP5, SH3PXD2B, SHISAL2A, SIGLEC6, SIGLEC7, SIGLEC9, SIK1, SLA2, SLC10A3, SLC11A1, SLC13A3, SLC25A14, SLC25A25, SLC25A30, SLC28A2, SLC30A10, SLC30A4, SLC35A4, SLC35C1, SLC35F6, SLC37A1, SLC39A1, SLC39A5, SLC60A1, SLC67A1, SLC6A2, SLC6A3, SLC6A6, SLCO2B1, SMAD7, SMARCAD1, SMN1, SMN2, SMPD2, SMTN, SNU13, SNX10, SOD3, SORD, SPATC1, SPDEF, SPECC1, SPRYD4, SRI, SRRM5, SRSF1, SSH1, SSR1, SSX5, STARD5, STK24, STRA6, STX1B, STXBP2, SULT4A1, SUMO4, SUN5, SYCE3, SYNE2, SYNE3, TAC4, TAF6L, TAMALIN, TAS1R2, TBATA, TBC1D28, TBX19, TCFL5, TCTN1, TENT4B, TERB2, TEX13B, TFR2, TGIF2LX, TGM2, THNSL2, THRSP, THUMPD2, TIE1, TIMM17A, TIRAP, TK2, TKTL1, TMC2, TMCC1, TMEM102, TMEM205, TMEM41A, TMEM74B, TMPRSS3, TMT1B, TMX2, TNFRSF1A, TNPO3, TOGARAM2, TOP2A, TOX2, TPCN2, TRAF3IP2, TRANK1, TRIM11, TRIM34, TRIM64C, TRPV4, TSKS, TSPAN15, TSPOAP1, TTC7B, UBA2, UBE2V1, UBR7, UBXN8, ULK3, UMODL1, UPK3A, UQCC3, USP17L2, USP18, VGLL4, VIL1, VPREB1, VPS29, VTCN1, WAS, WDR18, WDR24, XAGE3, XRCC1, YTHDF1, ZBTB6, ZFAND2B, ZFP92, ZNF14, ZNF185, ZNF200, ZNF254, ZNF441, ZNF526, ZNF552, ZNF558, ZNF563, ZNF606, ZNF610, ZNF623, ZNF668, ZNF69, ZNF799, ZNF823, ZNF841, ZNF845, ZNF846, ZP3, ZSCAN23, ZSCAN31, ZSCAN5A, ZSCAN5B, ZSWIM8
Column: oncotarget-05-6338-s003.xlsx-siWDR5-Hypomethylated_promoters
Caption: window was measured. Genes with differentially methylated promoters in each sample are listed in **Supplementary Table 2**

Genes (282): ADAD1, ADRB1, AIF1, AIFM3, AIMP2, ALDH3B1, ALG1, AMPD1, ANAPC16, ANAPC4, ANKRD18A, APC2, ARAP1, ASB1, ATG7, ATP5MJ, ATP5MK, B3GNT7, BOLA2, BOLA2B, BORCS7, BTBD8, C10orf67, C1orf35, C5AR2, CAT, CCDC169, CCDC169-SOHLH2, CCDC85A, CCNT2, CD1A, CHD8, CIAO2B, CIB2, CLDN23, CLEC2L, CMTR1, CNTN4, COL2A1, COLGALT1, CPNE5, CRACDL, CSGALNACT1, CT83, CTF1, CTSV, CUL7, CWH43, CX3CL1, DAW1, DDR1, DDX28, DHODH, DKC1, DMRT2, DNAH10, DNAH2, DTX1, ECT2L, EFCAB13, EFNA2, EIF4E3, EML1, ENKD1, EPS8L3, ERCC3, F12, F13A1, FAM110C, FAM25A, FBRS, FGF10, FLCN, FMNL1, FRRS1, FTH1, GABBR2, GALM, GALNT10, GAPVD1, GATA1, GBP2, GDA, GDF10, GFAP, GHDC, GIT1, GK2, GLRX2, GOLGA2, GPR150, GRAMD2B, GSG1, H4C4, HAUS5, HCST, HDGFL1, HEXD, HHATL, HMX1, HOGA1, HOMER3, HOXA9, HOXD9, HTR3D, ICA1L, IFNLR1, ILDR1, INO80C, ITCH, ITPRID1, JRK, KANK1, KCTD19, KIR3DL1, KPNA3, KRT3, KRTAP17-1, LMBR1, LMNA, LRPAP1, LRRC71, LSM14A, MAGEA8, MAGOH, MBD1, MCU, MED31, MEGF6, MGARP, MNX1, MR1, MTAP, MTFR1, MTMR3, NAGS, NCF2, NDUFA12, NEFL, NFIC, NFKBID, NPFFR1, NPM2, NR2F2, NRGN, NTN5, NUDT18, OR11A1, OR12D2, OR13C8, OR1E2, OR5M10, PABPC4L, PAK3, PARP15, PCDHA6, PDE4C, PDZD7, PJVK, PLEKHD1, PLEKHG4, PLK4, PLLP, POM121L12, PORCN, POU2AF1, PPFIBP1, PPM1N, PPP1R14C, PPP1R17, PPP1R2B, PPP1R3B, PPP5C, PPT1, PRKAG2, PRKCH, PRKRA, PROM2, PRTFDC1, PSCA, PTDSS2, PTPDC1, PTPRD, PUS1, PYY, QPCT, RAB10, RAB14, RAB26, RAB5C, RAD52, RARRES2, RGPD2, RMDN3, RNF19B, RNF220, RNF222, RNPEP, RSPH14, RTF1, RTF2, RTN2, SACK1G, SAXO4, SEL1L2, SEL1L3, SELENOM, SEMA3B, SEMA4F, SERP2, SLC17A9, SLC24A3, SLC25A52, SLC27A4, SLC6A4, SLC75A1, SLC7A14, SLFN11, SLK, SNRNP70, SNRPN, SNX16, SNX22, SNX27, SOX7, SPACA1, SPARC, SPATA21, SPATS1, SPHK2, SPMIP5, SPRN, ST8SIA2, SULT1B1, SULT2A1, SYCP2, SYNDIG1L, SYNE4, TAFA4, TAOK1, TC2N, TCTN2, TENT5B, TET2, TEX26, TMCO2, TMEM144, TMEM17, TMEM233, TMEM9B, TNFRSF10C, TNFRSF11A, TNIP2, TOE1, TOPAZ1, TP53I3, TRIM13, TRIM14, TRIM72, TSPAN2, TTBK1, UGGT1, UNCX, VAMP5, VPREB3, VPS28, VRK3, VSIG2, WBP2NL, WDR93, WHRN, ZC3H12B, ZCCHC14, ZCCHC8, ZNF334, ZNF576, ZNF677, ZNF771, ZNF785, ZNF81, ZP1, ZPBP
Column: oncotarget-05-6338-s003.xlsx-siWDR5-Hypermethylated_promoters
Caption: window was measured. Genes with differentially methylated promoters in each sample are listed in **Supplementary Table 2**

Genes (789): ABI1, ABLIM3, ABRACL, ABRAXAS1, ABRAXAS2, ACAA2, ACOT13, ACSL3, ACSS2, ACTR8, ACVR2A, ADAD1, ADAM28, ADGRG6, ADGRG7, ADPGK, ADRB1, AFP, AGO4, AGPS, AIDA, AIMP2, AK3, ALDH5A1, ALKBH6, AMER1, AMHR2, AMPD1, ANAPC4, ANGPT2, ANKAR, ANKFN1, ANKRD18A, ANKRD2, ANKRD30BL, AP1AR, APBB1IP, APCDD1, APPBP2, AR, ARGFX, ARHGAP32, ARHGEF26, ASPHD1, ATAD1, ATG12, ATN1, ATOSA, ATP2B1, ATP5MJ, ATP5MK, AVPR1A, B3GNT7, BAG4, BBS4, BCL10, BCO2, BEND6, BIRC2, BLNK, BMP3, BOLA2, BOLA2B, BORCS7, BPIFA2, BRD7, BROX, BTAF1, BTBD8, BTNL3, C10orf67, C11orf16, C14orf93, C16orf86, C17orf100, C19orf18, C1QL3, C1orf185, C1orf35, C2CD4A, C4orf17, CA10, CA9, CADM4, CALB2, CALCR, CALHM2, CALY, CAMK2D, CARD6, CARNMT1, CASD1, CASK, CAT, CBLB, CBR4, CBX2, CCDC152, CCDC169, CCDC169-SOHLH2, CCDC174, CCDC183, CCDC39, CCDC63, CCDC7, CCDC73, CCDC85A, CCNT2, CD164, CD1A, CD300LD, CD3D, CDC20B, CDC37L1, CDC42EP5, CDCA2, CDH19, CDIPT, CDK6, CEACAM19, CEACAM5, CENPE, CENPV, CEP126, CEP290, CERT1, CFAP418, CFAP43, CFAP47, CFAP91, CFAP95, CFC1, CFC1B, CFHR5, CHD1, CHEK2, CHL1, CHSY3, CLCN5, CLDN23, CLIC5, CLN8, CLNK, CLNS1A, CLPSL1, CLRN1, CLUL1, CNTNAP4, COBLL1, COL19A1, COL25A1, COL4A4, COX18, CPA3, CPE, CPNE3, CPSF2, CRISP2, CST4, CT47B1, CT83, CTSC, CTSV, CUL4B, CWC27, CWH43, CXADR, CYP24A1, CYP2A13, CYP2J2, CYP3A5, CYP4F11, CYP4F8, CYP7B1, DAW1, DBP, DCBLD2, DDR1, DDX28, DDX4, DDX59, DECR1, DEFB121, DEFB124, DGKH, DGKK, DHRS9, DIPK2A, DKC1, DLG3, DMRT2, DNAJC22, DNAJC25, DNAJC25-GNG10, DOK4, DPP4, DTX1, DUSP11, EFCAB10, EFCAB3, EFCAB7, EFEMP1, EFR3A, EIF2AK3, EIF4E3, EIF5, ELAVL2, ELK1, ELMOD1, ENHO, ENKD1, ENO4, ENOX2, ENSA, EPC1, EPHA7, EPHB3, ERAP2, ERGIC2, ERI1, ERLIN2, ERP27, ERP44, ERVV-2, ESCO2, EXO1, F3, F9, FAM107A, FAM110C, FAM120A, FAM135B, FAM181B, FAM219B, FAM229B, FAM241A, FAM25A, FAM90A7, FAM91A1, FASLG, FASTKD3, FBXL12, FBXO32, FBXO33, FBXO48, FBXW7, FCHO2, FER1L6, FGF10, FGF14, FGF9, FGL1, FILIP1L, FOXD4L5, FOXG1, FOXL2, FPR1, FRRS1, FTH1, FUBP1, FYCO1, GAB4, GABRA3, GAD1, GASK1A, GATA1, GATA6, GBP2, GCM1, GCSAML, GCSH, GDA, GDF10, GINS2, GK, GK2, GLO1, GLRA1, GLRA3, GNAT3, GNB4, GNG10, GNL2, GOLGA2, GOLGA6C, GOLGA6D, GOLGA6L1, GOLGA7B, GPATCH2L, GPHRB, GPNMB, GPR135, GPR150, GPR160, GPR27, GPR78, GRAMD2B, GRIK1, GRPEL1, GTF2IRD2B, GTF3C3, GTF3C4, GTSF1, GUCY1A1, GYG1, GYS2, H2AZ2, H4C4, HAUS1, HCST, HDGFL1, HDIP1, HEBP2, HERC6, HHATL, HHEX, HIGD1C, HLA-B, HLA-DQB1, HOMER3, HOXA9, HSBP1L1, HSD11B1, HSD17B7, HTR3D, IGFBP7, IGSF1, IL1RAPL1, IL20RA, ILDR1, ING2, ING3, INPP1, INPP4B, INSIG1, IP6K1, IQCJ, IRAG2, IRX6, ITGA1, ITGB1, ITPRIPL2, KCNAB1, KCNH7, KCNIP2, KCNK6, KEL, KIAA0825, KIF20B, KIF22, KIF3A, KIR3DL1, KL, KLF5, KLHDC9, KLHL1, KLLN, KRCC1, KRT1, KRT3, KRTAP17-1, KTN1, LAX1, LDHAL6A, LETM2, LGI2, LHFPL7, LILRA3, LILRB4, LIPF, LIPI, LOC728392, LRR1, LRRC71, LRRK2, LRTM1, LURAP1L, LUZP2, LY96, MAGOH, MAOB, MAP3K19, MAPDA, MAST4, MBD1, MDM2, MED31, MEIS2, MET, METTL4, METTL8, MEX3B, MFAP5, MGARP, MICU2, MICU3, MLF2, MLIP, MLXIPL, MMP28, MNX1, MOB3B, MOXD1, MROH9, MRPL3, MRPS18C, MRPS28, MS4A10, MSX1, MTHFD2L, MTIF3, MTTP, MUC17, MUC22, NAA16, NAGS, NALF1, NCALD, NCF2, NCK1, NDFIP2, NDUFA12, NDUFV2, NEFL, NEK3, NELFE, NETO1, NEUROG3, NFKBID, NFKBIL1, NFYA, NGB, NMI, NOSTRIN, NOX1, NPFFR2, NPM2, NPNT, NPSR1, NR2F2, NRGN, NRP1, NSMAF, NSUN5, NUDT18, NUDT21, NUP62CL, NXNL2, OAF, OCIAD1, ODAPH, OLR1, OOSP2, OR11A1, OR12D2, OR13C8, OR1E2, OR2W3, OR5M10, OR7C2, OTC, PABPC4L, PAIP1, PALS1, PANK1, PARP15, PAX9, PAXIP1, PCBP4, PCNX1, PDCD6IP, PDCL3, PDE11A, PDK1, PDLIM1, PELI3, PEX11A, PEX5L, PFN4, PGM3, PGM5, PHEX, PHF11, PHTF2, PIAS2, PICALM, PIGH, PIGP, PIGY, PIK3R1, PIR, PKD2L2, PLAC8L1, PLAGL1, PLCL2, PLCXD2, PLCZ1, PLEKHA3, PLK4, PMS2, PNLIP, PNLIPRP1, POLA1, POLR1D, POLR3GL, POM121L12, POPDC2, POSTN, POU2AF1, POU2AF2, PPCS, PPM1F, PPM1M, PPM1N, PPP1R11, PPP1R17, PPP1R1C, PPP1R2B, PPP2R2B, PPP4R4, PPWD1, PRCP, PRDX4, PRG3, PRG4, PRKD1, PRKRA, PROK1, PRR3, PRRC2A, PRRT1, PRSS54, PRTFDC1, PSCA, PSMB10, PSMC6, PSMD10, PTCHD1, PTGS2, PTPDC1, PTPN13, PUS10, PYHIN1, PYROXD1, QDPR, QPCT, QRFPR, QTRT2, RAB12, RAB14, RAB18, RAB19, RAB26, RAB28, RABL2A, RAD51AP2, RADX, RALYL, RARRES2, RASL10B, RB1, RBBP6, RCOR3, RDH13, REDIC1, REPS1, RERGL, RFC3, RFX3, RGPD2, RHBDD1, RIMKLA, RNF150, RNF39, ROBO4, ROS1, RPF1, RPL6, RPSA2, RRH, RSKR, RSL24D1, RTN2, RUBCNL, SAMD5, SAMD9, SCD, SCGB1D2, SCGN, SCML2, SCO1, SCRG1, SDC2, SDE2, SECISBP2, SEH1L, SELENOM, SELENOT, SEMA3D, SERGEF, SERP2, SERPINB13, SERPINB8, SETD7, SFXN3, SHFL, SHH, SHISA3, SKA2, SKAP1, SKAP2, SLC16A1, SLC24A1, SLC25A15, SLC25A52, SLC35A5, SLC35D1, SLC3A1, SLC40A1, SLC46A1, SLC5A3, SLC5A7, SLC60A2, SLCO1B1, SLFN11, SLK, SLX1A, SLX1B, SMIM19, SNAP25, SNX14, SNX16, SOFU1, SOX7, SP5, SPATA19, SPATS1, SPINK2, SPMIP8, SPOCK3, SPR, SPRN, SPTBN4, SPTLC3, SRPK1, SRSF7, SSBP1, STAC, STARD3NL, STARD6, STAT4, STRA8, STRADB, STS, STXBP5, SULT1A4, SULT1B1, SV2C, SYAP1, SYCP2, SYDE2, SYNDIG1L, SYNJ2BP, SYT10, SYT3, SYTL5, TAFA4, TARM1, TASOR, TBC1D19, TBC1D30, TBPL1, TBR1, TBX3, TEK, TENT2, TEX26, TEX35, TFB1M, THAP10, TICAM2, TIMM21, TM4SF18, TM4SF20, TMCO2, TMED7-TICAM2, TMEM167A, TMEM17, TMEM219, TMEM230, TMEM233, TMEM63C, TMEM68, TMEM69, TMEM74, TNFRSF10C, TNKS2, TONSL, TOPAZ1, TP53I3, TPD52L1, TRADD, TRDMT1, TRHDE, TRIM13, TRIM22, TRIM23, TRIM5, TRIM52, TRMO, TRMT10B, TRMU, TSG101, TSPAN2, TTLL6, TUBA4B, TUBE1, TXNDC8, TXNDC9, UBA3, UBE2Q2, UBE3A, UBE3D, UNC13C, UNCX, UPK1B, USP46, USP9X, UTP25, VASH1, VCAM1, VCF1, VCPIP1, VDAC2, VSIG2, VSTM4, VTA1, VWC2L, WASHC2A, WASL, WBP2NL, WDR31, WDR48, WDSUB1, WFDC10B, WNT5A, WSB2, WWTR1, XPNPEP1, XTBD1, YME1L1, YPEL3, YWHAG, ZBTB25, ZC2HC1B, ZC4H2, ZCCHC4, ZDHHC20, ZFC3H1, ZFP3, ZFP30, ZFP90, ZIM3, ZMPSTE24, ZNF101, ZNF226, ZNF322, ZNF347, ZNF365, ZNF491, ZNF512, ZNF547, ZNF562, ZNF575, ZNF576, ZNF586, ZNF587, ZNF620, ZNF627, ZNF664, ZNF704, ZNF76, ZNF766, ZNF776, ZNF791, ZNF99, ZNG1E, ZPBP, ZW10
Column: oncotarget-05-6338-s003.xlsx-siWDR5-Hypermethylated_genes
Caption: window was measured. Genes with differentially methylated promoters in each sample are listed in **Supplementary Table 2**

Genes (540): AAR2, ABAT, ABCA4, ABCC10, ABHD16A, ABRA, ACACB, ACCSL, ACHE, ACOX2, ACTL7A, ADAMTS13, ADGRB2, ADRA1B, AGRP, AHRR, AKAP1, AMPD3, ANKRD40CL, ANKRD6, AP3D1, APOA1, ARF1, ARHGAP33, ARL2, ARL4C, ARMCX5, ARMCX5-GPRASP2, ATG9B, ATP10A, ATP5ME, ATP6V0A2, ATP6V0D1, ATP6V0E2, B3GALT4, B3GALT5, BCAT1, BID, BLCAP, BMERB1, BORCS6, BPIFB1, BSND, BTBD8, C10orf105, C16orf89, C19orf53, C1orf198, CACNA1G, CACNA1I, CACNB2, CALML4, CALN1, CAMP, CAPN3, CAPN9, CARD14, CASP2, CCDC12, CCDC120, CCDC172, CCDC24, CCL24, CCR6, CD207, CD300A, CD33, CD81, CDCA5, CDCP2, CDK16, CDRT15, CELSR2, CERK, CFAP141, CFB, CGB5, CHMP1A, CHRNA3, CHRNB2, CIMAP1C, CIMIP2B, CIMIP5, CLCNKB, CLDN10, CLDN14, CLDN18, CLDN5, CNR2, COL18A1, COL1A2, COLQ, CORO1B, CORO2B, CORO6, CPXM2, CRISPLD2, CRYBB1, CRYGC, CRYGN, CSF2, CSF3R, CSNK1D, CT45A6, CTAG2, CTRB1, CYB5R3, DAGLA, DAO, DBN1, DCAF15, DCAKD, DDX4, DEAF1, DEF8, DEGS1, DENND2D, DEPDC7, DFFB, DNAJC11, DNASE1, DNASE2, DNHD1, DQX1, DSP, DVL2, ECE1, EID3, EIF2AK2, EIF5A2, ELAC1, ELMO1, ENDOV, ENTREP1, EPHA2, EPHA8, EPS8L3, ERICH6B, ESM1, ESYT3, FAM124B, FAM151A, FAM180A, FAM47B, FAM47C, FARSA, FAXDC2, FBXO24, FBXO44, FCN2, FER1L5, FGD2, FHL1, FICD, FITM2, FKBP2, FLOT2, FRAT1, FTSJ1, FXYD3, FXYD5, FYN, GAS7, GDI1, GET3, GFRA4, GGT1, GH1, GHRHR, GHRL, GJB7, GLI2, GLP2R, GP9, GPHA2, GPR101, GPR119, GRB10, GREB1, GRM5, GSX1, GUCA1B, GUCA2B, H1-6, HAMP, HAUS7, HCAR2, HCAR3, HCK, HDX, HILPDA, HMHB1, HRH2, HSPA6, HTR2A, HTRA2, HYPK, ICAM5, IFNL3, IGSF23, IGSF5, IL1RAPL2, IL21R, IL22, IL22RA1, IL2RA, IL3, IL32, IL34, INPP5E, INSIG1, INTS15, ITIH1, ITIH3, ITIH4, ITIH5, ITPRIP, JPH2, KCNIP1, KCNJ4, KCNMA1, KIF22, KIF2B, KIF3C, KIR2DL1, KISS1, KLC1, KLF1, KLHL38, KLHL6, KLK14, KNCN, KRT71, KRT8, KRT9, KRTAP5-9, LAMA3, LBP, LCP2, LGALS4, LIPC, LPCAT1, LRRC27, LRRC30, LURAP1, LY6G6D, LY86, LYPD3, LZTS1, MADD, MAGEA4, MAGEB1, MAGEC1, MAGEC2, MAGEE2, MAL2, MAP1LC3B2, MAPK11, MAPK8IP1, MAST3, MATCAP2, MCM7, MCRS1, MEF2B, MGST2, MIF4GD, MINDY4, MLN, MRPL43, MRPS14, MSANTD3-TMEFF1, MSGN1, MSN, MTPAP, MUSTN1, MVP, MX2, MYBPHL, MYH6, MYL2, MYL5, MYO15A, MYOM2, NAA11, NAA16, NCR1, NCS1, NDST1, NDUFAF6, NDUFS2, NENF, NET1, NGFR, NINJ2, NIPSNAP3B, NLRP3, NOL3, NOP58, NTF3, NUDT17, NUPR1, NXPH4, OGT, OPN4, OR13J1, OR2A1, OR2A42, OR5C1, ORM1, ORM2, OTUD4, P2RX3, PABIR2, PACS1, PACS2, PACSIN2, PADI4, PADI6, PAFAH2, PAGE2, PAGE4, PALD1, PAQR5, PBX4, PC, PCBP3, PCDH12, PCOLCE, PDPK1, PDZK1IP1, PELP1, PGA3, PHYKPL, PI16, PIK3R5, PIRT, PLA2G5, PLAGL2, PLD5, PLEKHA6, PLEKHB1, PLXNC1, POFUT1, POGLUT3, POLA2, PPP1R14B, PPP1R18, PPP1R2C, PPP2R2D, PPY, PRAC1, PRAC2, PRELID3B, PRKCZ, PROC, PRPF6, PRPH2, PRPS1L1, PRR15L, PRR20A, PRR20B, PRR20C, PRR20D, PRR20E, PRR7, PSME1, PTCRA, PTGES, PTGES2, PTPRA, PTPRR, PTRH1, PUF60, PYROXD2, QPRT, RAP1A, RAP1GAP, RASL11B, RASSF2, RBFOX3, RCAN3, RET, RFC5, RGS10, RGS19, RHO, RHOG, RHPN1, RIN2, RIPK1, RIPOR3, RNF123, RORC, RPL13A, RPL14, RRN3, RTN4RL1, RTP1, S100A3, S100A4, S100A6, S100B, SAC3D1, SACK1D, SAMD10, SATL1, SBSN, SCAMP3, SCN4B, SCN8A, SDC1, SEMA4A, SEMA6B, SEPTIN4, SERINC4, SERPINA1, SERPINA3, SERPINA6, SFTPB, SGCA, SH2D4B, SH3BP5, SH3PXD2B, SHISA8, SHISAL2A, SIGLEC7, SIK1, SLA2, SLC12A3, SLC13A3, SLC22A23, SLC25A25, SLC25A44, SLC26A9, SLC35A4, SLC35C1, SLC37A1, SLC38A5, SLC41A3, SLC4A11, SLC66A2, SLC67A1, SLC6A2, SLC7A9, SMAD7, SMDT1, SMTN, SMTNL2, SNAPC1, SOD3, SORD, SPATC1, SPECC1, SPMIP3, SPNS2, SPTBN2, SSH1, SSX7, STK24, STRA6, STX1B, STX5, STXBP2, SULT4A1, SUN5, SYCE1L, SYNE2, SYNE3, SYNGAP1, TAC4, TAMALIN, TANGO6, TAS1R2, TBC1D26, TBC1D28, TBX19, TCEAL5, TCFL5, TENT4A, TENT4B, TEX13A, TFF1, TFF2, TIE1, TIMM29, TIPE1, TIRAP, TKTL1, TMC2, TMEM18, TMEM54, TMPRSS3, TMT1B, TNP2, TNPO3, TOP3A, TOX2, TP53AIP1, TRAF3IP2, TRANK1, TRIB3, TRIM55, TRIP4, TRIR, TRNP1, TRPV4, TSPAN15, TSPOAP1, TUBB1, TUBGCP6, UBR3, ULK3, UPF1, USP17L2, USP18, VPREB1, VPS36, VTCN1, WDR18, WNT11, XRCC1, XYLT2, YIPF2, YTHDF1, ZBED3, ZCCHC13, ZFP92, ZNF185, ZNF235, ZNF441, ZNF552, ZNF558, ZNF628, ZNF688, ZNF70, ZNF799, ZNF839, ZNHIT6, ZSCAN23, ZSCAN31
Column: oncotarget-05-6338-s003.xlsx-siEED-Hypomethylated_promoters
Caption: window was measured. Genes with differentially methylated promoters in each sample are listed in **Supplementary Table 2**

Paper: PMC4171634 (part 3 of 7)
